Paper: PMC7290056
Source: Rummagene, which extracts columns of genes from supplementary tables. Genes are given as human symbols even where the study used another organism, and not in the table's order.

Column: CG-20-545.nxml--Unnamed_1
Caption: **3**  MCC values of approved drug targets for HCCHDAC1HDAC3HDAC6METVEGFR
Genes (5): HDAC1 HDAC3 HDAC6 KDR MET
